Paper: PMC7644809
Gene lists read by software from the paper's tables and supplementary files (Rummagene). Names were converted to human gene symbols, whatever the organism studied; row order is not kept.

Column: Data_Sheet_1.docx-0-Gene
Caption: cycles and 58–60°C annealing temperature depending on primer set. Primer sequences are listed in **Supplementary Table 1**  Click here for additional data file
Genes (11): ACTB, EOMES, KCNJ2, KDR, MESP1, MYH6, MYH7, MYL2, NKX2-5, PDGFRA, TBXT
